Paper: PMC4370697
Gene lists read by software from the paper's tables and supplementary files (Rummagene). Names were converted to human gene symbols, whatever the organism studied; row order is not kept.

Column: pgen.1005059.s010.docx-0-GENE_S
Caption: the Guatemalan cohort, as well as the corresponding TDT, sib-TDT, and logistic regression p-values. **S4 Table**  Human GWAS SNPs with DFAM p-value less than 0.0001.(DOCX)  Click here for additional data file
Genes (14): BCL6 UBR3 KLF12 COL27A1 PPP2R2C MAP3K19 IGLL1 NALCN NQO2 BCL2 BCAR1 ADAMTS20 MME SPAG16
